Source: Rummagene, which extracts columns of genes from supplementary tables. Genes are given as human symbols even where the study used another organism, and not in the table's order.

Genes (5): EPCAM, MLH1, MSH2, MSH6, PMS2
Column: 41525_2025_461_MOESM2_ESM.xlsx-Supplementary_Data_S2-VarientAnnotation_Integrator

Paper: PMC11742971
